Gene lists read by software from the paper's tables and supplementary files (Rummagene). Names were converted to human gene symbols, whatever the organism studied; row order is not kept.

Genes (6): TLR3, IRF8, NKRF, IL10, EBF3, TCAIM
Column: 12864_2017_4352_MOESM8_ESM.xls-Sheet2-Table_1_Positively_selected_genes_involved_in_innate_immune_pathway_within_Tibetan_naked_carp
Caption: we totally identified 162 PSGs (P < 0.05) in G. p. ganzihonensis (Additional file **8**)  Positively selected genes (PSGs) identified in G. p. ganzihonensis. (XLS 64 kb)

Paper: PMC5718033
